Paper: PMC8882147
Source: Rummagene, which extracts columns of genes from supplementary tables. Genes are given as human symbols even where the study used another organism, and not in the table's order.

Column: NIHMS1766779-supplement-Table_S6.docx-0-Antigen
Caption: up using fluorescence minus one. Antibodies for FACS analysis and sorting are listed in **Supplementary Table 6**
Genes (6): ITGA6, CD24, PTPRC, MRC1, CD19, PECAM1
